Source: Rummagene, which extracts columns of genes from supplementary tables. Genes are given as human symbols even where the study used another organism, and not in the table's order.

Genes (29): ADA2, ATRX, CD2BP2, CDC5L, DCLRE1A, DMC1, DNA2, DTYMK, GTF2H3, MCM5, MCM6, MLH1, MND1, MRE11, MXD3, NDC80, NUF2, PMS1, RAD1, RAD17, RAD50, RAD51, RAD52, REC8, RIMS4, SPO11, THOC2, TPP1, UBE2N
Column: pgen.1001135.s003.xls-Meiotic_co-induced-S_cerevisiae_name
Caption: genes with well-characterized roles in meiosis such as hop1, spo11, rec8, mer3, and dmc1 (**Table S1**)  C. cinerea probe and comparative data. Probe IDs, C. cinerea genes, and S. cerevisiae and S. pombe unique orthologs are indicated for all C. cinerea array probes. In addition, C. cinerea cluster numbers, genes induced on entry to meiosis in the three species as well as correlation coefficients are shown. As some genes are represented more than once on the array, probes used in comparative analyses are also indicated. In addition, gene names and putative functions of genes in the following categories are listed under separate tabs: MF_co-induced, MF_non_co-induced, NKMF_co-induced, NKMF_co-regulated.(3.18 MB XLS)  Click here for additional data file

Paper: PMC2944786
